Paper: PMC3878311
Source: Rummagene, which extracts columns of genes from supplementary tables. Genes are given as human symbols even where the study used another organism, and not in the table's order.

Column: v1.xml-Table_1-Films
Genes (7): F3, F5, ATP5PF, F7, F8, F9, F2
